Source: Rummagene, which extracts columns of genes from supplementary tables. Genes are given as human symbols even where the study used another organism, and not in the table's order.

Genes (7): DCN DYRK1A ETFDH FKBP8 FLT3LG SERPINB2 VNN1
Column: 40001_2024_Article_1640.nxml--Gene
Caption: the PANTHER Classification System (http://pantherdb.org/) to obtain an initial understanding of their functions (Table **3**)  The PANTHER classification system of hub genesVNN1SERPINB2ETFDHFLT3LGDYRK1ADCNFKBP8

Paper: PMC10782540
